Source: Rummagene, which extracts columns of genes from supplementary tables. Genes are given as human symbols even where the study used another organism, and not in the table's order.

Genes (1036): PFDN6 TSGA10 ENKD1 PSMA4 SRPK2 CEP70 IQUB AURKC MRPL28 CETN1 CHCHD5 NISCH HSP90AA1 CEBPZ H3-5 AKAP12 HNRNPLL EIF4G3 PSMD8 CFAP276 PMS2 PIH1D2 DBF4 ODAD4 RPL37A FAM162A ART3 PLIN3 CCDC74B EZH2 C1orf56 SNAPC3 INO80C PPP3CC CEP43 ANKRD30A ANKRD30B RPL27 NICOL1 MCAT DNAL4 RTF1 RABAC1 GYG1 DZIP1 TESC KLHDC3 TMBIM4 YBX2 FAM229B ELP6 IL5 ANKRD18A DUS3L CMTM2 RPS28 C9orf40 COPS3 SHCBP1L SVBP DYNC2I2 ARMC3 HNRNPF PIWIL1 OXLD1 CCDC181 TUBE1 C3orf62 LDHC SAXO6 IMMP1L CFAP43 RGCC ACTR6 TMEM220 TEX261 ODF2 TPTE RAB13 FUZ CERS3 MRPL34 KDM4D WFDC3 GKAP1 MRPL42 RPS7 SPATA22 NUDT4 BUB1 SAP18 PDRG1 DMAC1 ADAD2 CCDC14 NDUFAF3 CTSL MYCBP2 B9D1 PET100 LACTB2 RPL26 ACRBP MRPL3 SFMBT1 SLC39A3 NEK11 ATG4D TPP2 RPL12 GLIPR1L2 CCDC7 DNAJB2 ETFRF1 MBTD1 IAH1 SHE PLEKHA3 CFAP53 RPL34 SPATA17 POLG2 IFT81 ELOB RPS24 TDRD5 SLC4A8 TCEA1 DHRS4 DYNC2LI1 ZPBP KATNAL1 KRT23 RAB11B BBIP1 DAP RPS27 LEKR1 CCDC146 PACRGL JPT1 DDIT3 PSMG1 RNFT1 DRC9 NUF2 HNRNPA3 STK31 PTDSS2 TTC12 MIEN1 CRYZL1 TMEM120A GTF2A2 BMI1 H2AJ HYLS1 DCTN2 HLA-A NDUFC1 AP3S1 ROPN1L DNAJC15 KPNA2 SKIC8 RPL23 TOMM34 RPL29 CDC20 LRRIQ1 PRPS1L1 POTEC COX6A1 CCDC92 SPINT2 NPHP1 RNF113B SPAG8 FKBP6 TAF10 SPRTN IFT74 PABPC3 RBBP4 VTI1B SNUPN MYADM BAG6 SMIM22 NEK3 DKKL1 CHST13 TTC29 RPS18 RASSF1 RPL24 ROPN1 TSC22D1 ANKRD30BL STIP1 SCAND1 GET1 SRPK1 RFX4 ARID2 NUDT1 DNAAF1 PIERCE1 DDX39A DNAAF8 RDM1 NELFE IZUMO4 CFAP206 MORF4L1 COPS9 ZNF511 HSBP1 BRD7 NAA20 MAF1 SLX9 PSMB7 ACAT1 SMARCA4 DNAL1 DAZAP2 LHPP FTH1 MTX2 DNAJC27 PPP1R42 CCDC136 RNF181 PHKG2 DRC1 ANAPC11 TACC3 PSMB3 CDK1 NUB1 ANKRD36C COX4I1 LCA5L ARL6IP4 WDR1 C10orf67 C22orf23 PGK2 IFTAP FAM228A DESI1 ARFGAP3 YIF1A NDUFAF2 LAMTOR4 KAT7 ARL2BP REDIC1 NUP62 RPL14 CYB5R2 SNU13 ZNF546 CFAP92 ELOF1 NDUFA8 IMPA1 COX6B2 TRAPPC12 BCAP29 PIH1D1 SAC3D1 LDHAL6B C16orf86 DRC8 PTAR1 SYCP1 YPEL1 UQCRFS1 PTTG1IP EIF5AL1 IL23A RAB4A SRSF11 FAAP20 MRPL51 BAG2 GMPS POLD2 LDHA MMADHC CHCT1 CIMIP1 NTMT1 SMURF1 TUG1 AGBL5 CINP CHKA TECR CCDC74A DEUP1 PPP1R36 SYPL1 DYNC2I1 ELOC ISYNA1 DNAI7 KPNA5 RMND5B RPS11 CFAP299 MDH1B CBX8 TSACC OPTN CFAP52 CATSPERT SNAPC1 SRA1 TPT1 FBXW5 SGO2 ZCWPW2 MLLT10 SNX14 GALNS CAPRIN1 STAMBPL1 CFAP97 HMG20B REEP3 RGS22 NBPF14 RNF6 PCYT2 RPL36AL ERCC1 DMRTB1 ARL6IP1 UBR5 MEIG1 SEC61A2 CCDC191 CIBAR1 CIB1 LYAR TYMS CTSF RPL10L PHF1 RPL19 RIBC2 PXYLP1 TFDP1 PCSK4 CRYBG3 ATP5MC1 CEP126 SPAG6 PPHLN1 SUMO3 TMEM126A ACYP1 YIPF2 PFDN5 ODC1 MTCH2 CCT4 APBB3 POLR1D MDH2 CETN3 KRTCAP2 USP32 CCDC24 EFR3A PMM1 MSRB1 ATP5F1B PRPF38B RBM8A BAZ1A STMN1 CATSPERZ CAPZB EEF1E1 RPS17 CCDC50 FAU SPATA33 SNRPC RPS6 EBNA1BP2 DNAI3 ZMYND10 STUB1 PLAAT1 RPL6 BIRC5 SPINK2 TUSC1 MRPL41 LNP1 PCSK1N CUEDC2 RSPH9 PGAM2 TMPRSS12 ARL2 ATP5IF1 PILRB COMMD4 PROSER3 TTC21A PEBP1 IQCE EAPP SERF2 RPS2 UQCR10 MRPS25 HSF1 DCAF7 EEF2 LRRCC1 TERB2 RPL27A PPID NEK2 KTN1 TCP11 ATP5PO PRM1 SMPD2 ARL3 CCT7 NDUFAF1 CCNB2 GPX4 SPPL2B HOXC6 TDRD10 CFAP36 FBXO43 TTC14 AK6 ENTHD1 DNAAF3 DAZAP1 RUVBL2 TMX4 DRC10 POLR2I BTBD1 COXFA4L3 RNH1 RSPH1 LRR1 PLEKHO1 VPS28 ERH ADO ARL4A C15orf61 GRK4 PSIP1 CD320 SBDS ANKRD36 ZBTB32 ZNF689 ANKRD18B PLK2 ABHD2 ATP5F1E PAF1 SAMD15 PLAAT3 WDR62 SMIM26 DRC7 METTL26 PSMB5 IK ADAM18 DESI2 COMMD6 SBNO1 TUBB4B DRC2 DNAAF4 SCARB1 C16orf95 DYNLT2 SAMD13 SHOC2 NDUFB9 CIRSR ELP5 C12orf75 DYNC2H1 MGAT2 ANKRD62 ATP5PF WDR35 WASF1 TK2 NDUFA12 RPL37 NDUFB4 MRPL36 MYEF2 JHY SPATA4 FIP1L1 CCDC34 PABPC1 ECE2 MDC1 ZPBP2 RTN4 TMIGD3 AP2S1 C16orf90 OAZ1 HDDC2 CKS2 DBI SERPINB6 MRGBP SPAG9 DAW1 MRPS18C NARS1 RPSA PBK POMP DCAF4L2 MRPL22 CLDND1 FKBP8 ALKBH7 NDUFB3 LRRC27 ROPN1B TMEM106C PRR29 RPL8 FAM181A EI24 TOB1 EID3 CCNH FAM216A RAB11A OSCP1 COPS5 SLCO6A1 GMNN METTL23 PINK1 TIMM9 RBMXL2 RPL38 GALNT3 CSTPP1 RPS15A DYNC1I2 NDUFB10 SMIM14 FKBP4 EIF3G EIF3E UBE2S RPS29 APH1B RPL7A TBL2 TBCA KIZ ARLN KNSTRN CGGBP1 IFT70A NOP53 COPRS TNP1 MKRN1 SMKR1 NDUFS6 PCGF5 C16orf46 RPS3A RPL15 PSENEN THOC7 PHF7 CHPT1 OARD1 WDR87 UPF3A VAMP2 UQCRB DNALI1 EFCAB10 RPL13 RPS23 NEK4 MTFR2 LIAT1 PROK2 PPM1G THAP6 MTIF3 CFAP221 KLHDC9 CCDC110 LYL1 BBOF1 PRDX6 THUMPD3 RPL32 SOX5 ADAM2 ZC3H14 SLC26A8 MPC2 UAP1 RPS20 CCDC180 PTTG1 LAPTM4A RAN PNMA8A SHARPIN RETREG2 PLD6 DDX19B DHX30 RPL41 FANK1 SMDT1 RPS13 RPL11 EIF5 SLC2A14 HSF5 PSMD2 YBX1 GAPDH DECR1 DDX4 AARD RANGRF DYNLRB2 MT-ND4L HSP90B1 STARD6 LARP1B TESMIN SPAG16 AMZ2 LARP1 ACTG1 CKB TZMP1 CAPN11 LRRC23 AK9 MAP6 CFAP300 TYSND1 DLGAP2 TMEM205 REC114 DALRD3 ODF4 CDC42EP3 FSIP2 LRRC46 PKIG RPL35 NOSIP CAPNS1 PDXK CCHCR1 ZFP91 FAM184A ERICH3 GTSE1 RNF10 SYNGR1 RANBP1 SCCPDH JKAMP PRR19 LYPD4 PAIP1 RFESD TOMM7 MGAT4D SPDYA NKAPL KHDRBS3 ITGB6 DUSP18 ALG8 IFT27 HAGH ATP23 TDRD1 TSNAXIP1 PPP1R2 ACR ZNF846 ANKRD7 TRAPPC4 NEU3 MEA1 KIF3A TCF25 CALM3 DYDC1 MRPL57 RPL28 MRTFB SETX EPC1 RPS15 FDFT1 TPD52L3 LRRC73 PGP SLTM ZWILCH STK33 CCDC112 TP53I13 COX7B2 HSPA2 CCDC172 B3GALT4 PPP1CC AKAP11 MNS1 TLCD3B HMMR NACA RPL30 OVOL1 GLB1L SGK1 REXO2 SLC25A31 SNRPA1 COL20A1 CCDC39 ECH1 NMNAT3 DYNLT1 USO1 SLC9B1 TEX14 NDN BAD CLGN CDKN3 HSPA4L TCFL5 KHDRBS1 UQCC2 ABCF1 NSMCE1 WDR48 UBN1 PRNP RAB2A TUBA3C CFAP210 RNF126 TPGS2 KIF9 EIF3H MORN5 ADSS2 DDX25 GTSF1 MKKS GCA KRABD1 CIMIP6 CKLF KDM5B EIF3K BAZ2B PPP1R1C HIGD2A OBSL1 NDUFC2 STARD10 ARV1 ASPSCR1 SCYL1 DNAI1 RPS14 CWC25 SELENOS TKTL2 AQP5 CCDC86 MRPL43 RPS10 UFC1 MLH3 ATP8B3 DNAJB1 PIGV EIF4A2 COX7C LZTFL1 BOD1L2 GADD45GIP1 ZBTB44 DUSP15 DPCD GNG5 MYCBPAP H3-3B PTPMT1 LRRIQ3 CAVIN3 ASRGL1 NME5 PDHA2 TIMM10 H2AZ1 CALM2 EFHC1 CCP110 DPY19L2 RPL13A SEC61G COX7A2 RPL31 IPO4 RACK1 SOD3 RFX2 RBM46 EFEMP2 SSNA1 SPATA24 MMP24OS SLC25A19 ZCCHC14 PRRC2A MRPL39 AKR7A2 ATP6V1F MYG1 CARD19 MRPS15 SPA17 CCDC158 EIF5A ARPC2 ITGAE PPP1R35 ZC2HC1C FAM221A RPL3 TMEM232 MOK FAM174A PNPLA6 DDX43 C4orf46 COX8C RPS25 CEP83 MAGEF1 TMEM225B TTK WDR54 IL13RA2 RNF17 ISOC2 CHORDC1 GPR137 PPP1R9A RPS8 CFAP46 NDUFA3 MYL6B SOCS7 BTF3L4 RPL9 YBX3 EIF1 STK11 MRPL47 RPUSD3 CCT5 NFE2L2 TTC39C CFAP410 EGLN2 PFN4 WIZ CCDC62 AP2B1 EFCAB5 NDUFAF7 FLOT1 TCP10L LY6K GSTM3 SAYSD1 SUPT20H FXR1 PTRHD1 LRWD1 ENDOG PSMD4 ACADS GGA1 EEF1A1 CIMAP3 UBB STRBP SLC22A16 ATP5MF PIAS2 PPP3R2 AURKAIP1 ERO1B MORN2 NUCB2 DNAJA1 EXD2 NDUFV3 NUDC GRINA DHFR ZNF608 BRDT CSDE1 AP4S1 PENK DIXDC1 YBEY RCN2 TTBK2 TRAPPC2L SOD1 COX5A MRPL54 AIMP2 LAP3 CSRNP2 KDM4B HENMT1 CCT6B SETD3 TMCO1 TRIM13 SH3GLB1 IFT22 RTRAF ZFAND4 RPL39L SPAG1 DNAAF11 RNF114 WIPI2 KRT10 CFAP68 UBXN6 NT5C3B PPP2R1B RAD17 NME7 RALGPS2 DYNLL1 GNAS TAF9 SPEF1 SUGP2 TXNDC12 PTBP2 TSTD1 ATP6V1B2 TRPT1 MFF TDRD6 ARMC9 CCDC169 SPATS1 PNMA1 HNRNPH1 RB1CC1 RPL5 IFT122 MCRIP2 SURF2 DDX17 PFKP DNAJC5G TBPL1 CCDC144A ST13 HDGFL1 CEP162 PIWIL2 CRAT RPL23A ADAD1 GK2 RPL7 NACA2 DRG1 CCNA1 CFAP298 SF3B2 RPGRIP1L HVCN1 PPP2R3C PROCA1 NOL4L BOLL PCBP1 C10orf53 CCDC42 SPAG17
Column: 41422_2018_99_MOESM11_ESM.xlsx-GENE-Unnamed_4
Caption: p-value < 0.01; |logFC| > 0.25 identified differentially-expressed genes (Fig. 3c; Supplementary information, Table **S3**)  Supplementary information, Table S3

Genes (1112): RPL10 RECK UBA5 CRLF3 TMEM258 ISY1 ACACA PAFAH1B3 KIF21A CPD POLR2J CYP2R1 F12 PLAC1 POLR2F CASP7 ACAA2 TMEM41B NAPG SENP5 AIRIM FBXO22 TSPYL2 EIF3J HMGB1 NDUFV1 PAGE1 CCNI LSM7 IQGAP1 SMCHD1 SYCE3 ADAM17 PRKCSH CNPY3 MAGEB6 PLBD1 WEE1 NAE1 ZMAT2 TESK2 TIMM22 PITHD1 SSX3 CDS2 CHCHD2 NUCLEOLIN ORMDL1 SNRNP40 RTCA ERVK3-1 HUWE1 MNT DNAJC7 LACC1 GOLGA7 RPLP1 THOC5 DNAAF9 ZFC3H1 TSPAN3 BTBD10 RNF2 PRSS50 MED11 MT-CO1 CYB5B B2M DDX24 HSPA1A H2AC1 RNMT KREMEN2 PDHA1 LLPH RNF216 LAGE3 SLC31A1 TEX15 HNRNPUL1 DENND2C MDK OSTC CEBPZOS APLP2 AFG3L2 EIF2S2 FAR1 AADAT CDKN2C TADA2A NRIP3 STOM CPLANE1 GTF2H2C CDT1 DMKN FBXO9 RIC8A GPAA1 ZWINT ZNF672 SPECC1 GINS2 RAD21L1 SLC3A2 DCTN1 NPAT DIP2A ASF1A NGDN PRPF31 DSN1 ESX1 DCP2 ARPC3 APLP1 EIF4A1 PPP1R14A CENPH ABCE1 DAAM1 KATNBL1 NUP107 HNRNPR MAPDA TIPIN P3H1 TIMM17B NFE2L1 IQCH PHAF1 KNL1 JAGN1 PSMD11 MAPK1IP1L PTPRA PSMD10 ARPC5 TSR1 MCMBP STRIP2 PFN1 PARP10 E2F4 CCNE2 ESCO2 OGFOD1 VAPA TMEM116 TMEM14C POP5 CUTA SCML1 PDLIM5 TAF12 EAF2 INPP5F SYCE1 CFL1 TACC1 HDAC1 MED8 BTG3 TUBB GNPDA2 PHF8 SLC9A5 FANCA RALBP1 ZNF714 ERRFI1 ZDHHC13 TOP2B BMS1 EPB41 ATP6V0E1 LAMTOR5 STEAP1 PPP3CA PEX5 RELT NEK8 ZNF324 CCNB1IP1 FN3KRP NPC1 PRSS38 NAPA CETN2 GMEB1 UBA6 PRPF8 HSF2BP RAMP2 SNRPF GDI2 SLC37A4 NENF NSD2 BRD9 C6orf89 EIF2B1 FBXO47 RAPH1 GPAT2 VCX2 USP1 PEG10 PROCR FXR2 TMEM80 RPS4Y1 MGME1 MEIOC RAB18 ATRX BICDL1 TTC3 P4HA3 ITM2B CPVL DUT NAA50 AAGAB RBL2 RNPS1 UBTF MRPL18 TXN HAUS5 SERPINH1 RHOT1 CCDC171 CT55 ATAD5 RSKR MCRIP1 NKIRAS1 CMAS PAK1 SLC25A5 TPM1 PXMP2 EGFL7 MAGEA9B PDCD6 MYO3A DDX3Y MAGEC2 PRIM1 VRK1 MLEC MED31 IQCB1 HMCES UPF2 AKR1B1 TXNDC15 RBBP8 YME1L1 SDF2L1 SPTBN1 MACROD1 TOP2A C11orf58 NEDD8 LPCAT3 KDELR1 RBMXL3 SCAF11 UHRF2 MCM6 CDIP1 SUB1 MCM3 ANHX GTF2H3 ZNF257 LTBP3 MICU1 PWWP2A FIGNL1 PDS5A PIGS H4C3 ZNF280B HINFP P4HB ZNF75A ARPC1A SMIM13 SGCE C1QBP RPLP2 POLR2L MCM8 TMEM50B SLC25A17 AUNIP PPIC UQCRH PIM1 SRRM2 TAF15 CNOT6L KATNA1 FEN1 GDI1 AGFG2 TSFM CT47B1 RSRP1 CPEB1 TIMCC PTPDC1 RBPJ TMEM179B VCL TIMM29 MTRES1 MTRFR MRPS26 WNK1 TFDP3 TAF4B MMS22L MAGEA1 CEP192 PLD3 EP400 PPP2CA SLC25A36 HIF1A ISCA2 PLEKHA1 PACC1 YDJC ATP9B SFR1 NPTX2 BUD23 BRIX1 KIF18A NIPBL CT45A10 CDC45 ESF1 DUS2 ZNF446 SNRPB OTUD6A TLE1 EZR SIMC1 LSM1 REXO4 MESD KIF1B BAIAP2L1 SRR NUMB RHNO1 CCNDBP1 PIGT UXS1 MEIOSIN JMJD1C PAGE5 CTNNAL1 UBE2F COQ2 RAD51AP2 PCMTD2 VPS53 TMED2 ATP6V1D DDOST HBQ1 PSMD1 RNF34 BBS4 CENPP ATP6V1E1 MAGEA6 CPEB4 SPEN ANKHD1 ZNF44 ATP1B1 ARL1 LCMT2 VCX3A NSRP1 EIF2A CASP8AP2 FZD3 NDUFA6 DPH7 CYRIB RASGRP2 PCBP3 TMSB10 TAF11 SYCE2 TMEM230 M1AP STRADB CCDC59 GDE1 PDCD6IP KLHL7 PPIA EIF1AX SEC11A CMSS1 GRN TRPM7 PRMT5 CCNB3 HDAC2 PEF1 JADE3 VCP USP9X GAL3ST1 PGRMC1 KLC1 NSFL1C AAMDC P4HA1 FAM234A NDUFB2 FRG1 EXOC3 BFAR CALY NOP56 TALDO1 PPIB PSMC6 NMT2 ZNF559 POLE CCDC73 SMC2 POLR2H LARS1 RHOA PSMD5 PBX3 CDCA4 ABRAXAS1 SMARCA5 PIGP FAM76A ARHGAP9 PPA1 TRAPPC6A LIMK2 SGSM3 HSF2 TEX13D VPS36 POU2F2 AARS1 TRMT6 CENPU MXI1 CLSPN PHAX BRCA1 SYCP2 H1-1 MAGEA10 AMN UFD1 CMC2 DDX46 POLE4 SRSF2 COPB2 PRSS21 WDR6 GABPB2 TMEM14B SNAPC5 ORC6 RAB1A PGAM1 HSPA1B CTNNBIP1 NUTF2 SHOC1 TSC22D3 FANCI RPS21 TKTL1 POLA2 BAZ1B DNAJB11 E2F1 MAP4K4 SAE1 BEND2 SLF1 APP RAF1 DONSON GCLM ATM LAMC1 REX1BD GNAI3 FBXO5 TM7SF2 MACF1 TEX11 RMDN3 ZDHHC4 IQSEC3 MAGEA3 ATP1B3 SAR1A TSLIG3C ADIPOR2 MYDGF FBXL20 STAG2 SARNP HMOX2 TUBA3D QSOX1 CCAR1 ZNF622 C21orf58 HDAC6 NASP POLR1E GOLGA2 XBP1 UBE2Q2 DDX42 PAGE2 FH GIGYF2 CLNS1A SOX4 PTK2 MAGEA4 CNTFR CHAF1A REV3L C1D HAUS6 MAGEA11 PRDM7 ING2 UBE2N VMP1 RACGAP1 MAJIN GNAI1 METTL14 REL CDC42 SNX2 ACER3 BCAP31 GBF1 MPHOSPH10 KRTCAP3 CD164 MELK RSPRY1 GTF2H2 NUDCD1 PPIG TRAFD1 HINT2 BBX ZNF200 HAUS3 HFM1 BRME1 HTATSF1 TIMM8B XRCC5 SYCP3 PALS1 RNF138 RBFA ASAP1 CERCAM ADARB1 HESX1 TPM3 BRCA2 NRBF2 PITPNB STXBP1 PIDD1 CST3 MDN1 TOP3A COQ10A SSR4 WTAP GALNT11 MPP2 CPT2 RAP1B WDR3 HADH HSD17B14 PDCD4 CNIH1 MAPKAP1 MCM10 DPEP3 CD9 UPF3B LDHB CS NKAP AP3D1 COA1 TSC22D2 LMF1 HIGD1A EIF5B ATP2B1 TEX19 ITSN2 CCDC152 SMC1A ACAT2 MAN2A1 RASAL2 CDK4 ZNF706 RAB10 KDM5A PNMA5 C11orf24 EMD WDR45B CDC6 MAP2K1 THAP7 NUCB1 OAT ABHD12 DYNLT2B MTHFD2 KNTC1 FAM9A ABT1 PHF5A HNRNPAB CRACDL PSMB2 DMC1 ICE1 RTN3 GDPD1 BAZ2A TASOR2 RNF24 ACTN4 PIK3IP1 ATP6V0B TLE4 RARS1 TENT4B UBAP2L CYP20A1 RFC4 PGD ACSS2 MFAP1 NUP214 ZNHIT6 USP48 FHOD1 TERB1 MAP7D2 ERBB3 SIVA1 HCCS ATG5 ETFA SEC62 IPO9 MOSPD3 PFDN1 CDC42SE1 TPX2 ERP44 ASF1B SYTL1 FXYD1 SLC4A1AP UBXN4 DMXL1 UTP6 ZNF99 CLDN10 SUCO ZNF280C UGT8 MTFR1 GGA2 GTF2E2 GUCD1 MTMR14 ZNF770 ANP32B SMS WDR76 RBM17 AASDH CNOT4 DHX29 CRIP2 KDELR2 MORC2 PKM CLN8 RRM1 STAG3 PASD1 SSX1 CENPN TAF5 VBP1 CCDC47 LTBP4 MPC1 EPCAM SDHC HIPK1 TRAPPC6B RASA2 NUSAP1 TCHH HERC5 PRELID1 PDCL2 PRAP1 H1-2 DENR REC8 CNTLN ANAPC15 PEG3 TIGD3 PARN PELP1 C15orf40 SMG6 SLC16A1 ALG13 TMEM87A COX8A STK25 TMEM97 PRDM9 GBA1 INCA1 TXNL1 FNBP1 GPATCH8 MAP1LC3B UBE2G2 ELAVL2 MIX23 TMEM170A MYH10 SNRPD2 COXFA4 CHRNA5 ISCU RAB6A TM2D2 ABCA5 GAGE1 LPCAT2 RBM3 ATG101 HSPE1 IFT25 SERBP1 RPL7L1 MMD ZFYVE9 AFDN IER3IP1 SAFB HAT1 KLHL22 SUZ12 APPL1 LIN7B RAD9B CD63 SMCO4 STOML2 DHX40 OAZ2 TRIM44 RPA2 DDX3X MT-CO2 STARD7 PTPN12 DCK HSD17B10 UBE2T U2SURP HP1BP3 MND1 MOAP1 BLOC1S2 ACBD3 MAP4 HYAL2 SNCA ZC3H13 HMGA1 KIF1A ANAPC7 FAM133B NAMPT EIF2S1 ESCO1 RHOT2 NT5DC1 FMR1NB ATPAF2 ROCK1 GLRX3 PRAME CABIN1 SLC25A3 CKAP5 PCYOX1 MECP2 ZMYM5 FBLN1 VCX3B CTSD MED9 DNASE1 SSU72 RFC3 ATAD2 PHTF2 GLCE TTLL7 RNF141 TSR2 TCEANC2 SMC3 SRGAP2 LRIF1 LAMTOR3 NONO NDUFS1 LRP11 PCOLCE2 MACROD2 ATOX1 ECSIT PEMT BSG KNOP1 ARL5A ARHGEF10 TRAPPC3 MROH1 SMC1B LETM1 BBS7 CENPM COCH EYA3 KLHL8 TGS1 EIF4EBP2 OFD1 NXT1 NRBP1 MT-CO3 CAMSAP1 TTC1 SLC41A3 CYSTM1 GGCT ZCCHC17 RAB7A BMPR2 PPP5C CLIC4 H2AX ITSN1 DMRT1 NRXN2 HDDC3 GAGE2A UXT CLSTN1 ADSL TDRKH MRPL11 NHLRC3 MEI1 SUMF2 PPIP5K2 PLEKHH3 INTS14 CLDN18 ZCWPW1 CHD3 YY2 MARK3 SDHD DSTN GPN3 ARHGAP29 PTMA CTSH RDX DEK FOXRED1 LYPLA1 LAMTOR1 SCOC DNAJC3 CISD2 RFC2 PALB2 RAC1 CTCFL MCUB AP1S2 TMX1 CSPP1 FBXL3 TUBB8 CCDC167 B3GALNT2 UBE2B RAB5IF CNOT7 DGAT2 KPNA6 DCXR IMMT ADCK5 APMAP CDK12 ANAPC5 TMEM259 YIPF4 ETF1 PHB2 FASTK RAD51C CSE1L LRPAP1 AK5 NECTIN3 ITFG1 UBE2J2 STAG1 TMED9 PCGF6 TRIP13 HPRT1 VIRMA UCHL1 VPS35 GNB1 FBXW7 AGTPBP1 HLTF ZFAND5 PDAP1 OTULINL PPP1CA SMYD3 CALR NCOA3 PAGE2B RAB14 HELLS ZW10 CHGB SH3KBP1 COG4 TMEM52 C6orf136 GRB2 SNRPG BLTP2 USP37 PPIL1 VCX COX7B PRPF18 FAM9C DTYMK EPB41L2 TCL1A EBAG9 CD99 DDB1 SIL1 LSM2 ARHGAP12 NFAT5 C1orf52 SLBP LRRC41 TMEM59 WBP4 CSTB NPRL3 ERP29 NFATC2IP SLC39A1 PAX6 MIS18BP1 CBX1 ABHD14A RRM2 DNAJC1 PPAT GGH BAX DSEL GATAD2A GANAB RIF1 JMY CENPV RPL36A SLC35B2 FBXO11 CFDP1 NOL8 KMT2A CCSER2 FAM9B PMVK RBBP7 VMA21 CDK18 PXDN CTSA TERF1 DHRS13 YTHDF2 STMND1 CDC25C C1orf174 TOPAZ1 CCDC122 EFCAB13 NDC80 VPS29 CHID1 CENPK LSM6 CAP1 ATF7IP2 LSS KIFBP KMT5C MZT2A NDUFA10 LMBR1 STXBP5L RIMKLB OSBPL8 TAOK3 CDCA7 ARHGAP5 ATPAF1 TIPARP LUZP1 HMGB2 SF3B3 DDX18 KANSL2 FUNDC2 GPBP1 MSH2 DDHD2 CHEK1 ATP11C SNX16 TNIP2 TMEM243 ARHGAP20 FAM177A1 DTD1 DNAJC9 FLYWCH2 RNF212B PRDX4
Column: 41422_2018_99_MOESM11_ESM.xlsx-GENE-Unnamed_5
Caption: p-value < 0.01; |logFC| > 0.25 identified differentially-expressed genes (Fig. 3c; Supplementary information, Table **S3**)  Supplementary information, Table S3

Genes (1894): NABP1 ERICH6B NDUFA5 FAM47B SURF2 BORA ERICH2 PLN SPATA20 CFAP144 TRABD2A LRRFIP2 CCSER1 SUN3 TMBIM6 SH3RF2 PGAM2 RTF1 CPA5 ELOF1 SPART KATNA1 KCNMA1 NDUFS8 ETFB PDZD9 C6orf120 C3orf22 GPR85 RHOQ FLT1 RNF133 PBK METTL3 RDH8 NAPRT MED21 ZNF239 TTC39B ADTRP CFAP126 SOX6 RBMS1 RGS22 IDH3G FTMT ODC1 OVOL1 RNF181 LRRC27 CT83 PRR22 ADCY10 CDH2 DYDC2 ACRBP SELENOV PAFAH1B1 GMPS KATNAL2 ANKS1B DHRS9 SRPK2 PPP2R1B CCDC116 GRAMD1C UQCRB RABEPK RPS25 SLC25A33 MTNAP1 KLF17 CALM3 RETREG1 DERL2 LHFPL6 C18orf21 FAM229B TPRG1 TFDP2 ANKAR ASB17 EIF3F SH3GLB1 TMEM230 DDX19B PDHA2 MEX3C PEX5 LGALS8 SF3B5 MRPS33 TAF10 UBE2U TMEM225B LETM2 FYB2 PODXL2 ARHGAP15 PPP3CC GOLGA6L22 IGSF11 C2orf92 LACTB2 UCK2 HEATR9 C10orf90 EQTN MAK CCT2 MFSD6L CCDC82 MED26 GSTM3 UBE2C HEXIM2 ZNF891 TOR1AIP1 KIFC3 TMEM190 UBXN11 CCDC148 KLF5 C5orf46 DPF3 FUZ DIAPH3 CCNB1 DPCD STAM2 BAG6 CDIPT BCL2L14 SPANXN5 ETNK1 UBE2D3 NUP214 DCAF6 CREB1 TTLL7 CPSF3 ACTL10 GAPDHS NXPE1 DNAJB8 MRPL47 CCDC138 H1-7 PGBDF DORIP1 SPAM1 NLRP1 SMARCA2 COX7A2 TEKT4 PLEKHB1 MS4A6E ALLC ADGB DEUP1 SLC44A2 HSPB7 RSPH4A LRRC37B C19orf18 CA9 ATP5IF1 EPHB1 TLE4 NDUFAF7 CMTM2 ACTL9 ETDB DTHD1 ZNF428 UTRN SAP18 PRM3 PXYLP1 PRKCD SNCAIP IPO8 CIMIP1 CLDND2 EXOSC4 DNAL4 PEA15 JRKL NT5C1B TMEM210 OXSM BBS12 SPMIP10 ZNF766 C22orf42 NUP42 NECTIN3 VRK3 MAP1S AURKC G0S2 CEBPZ IGSF10 PRPS1L1 PROX1 RAI14 DHX32 GSTK1 DYRK4 DRC5 CCDC178 PCSK4 CCDC62 PRKACG PXDNL GOLGA8Q KLHL10 ERVW-1 ARL5B ATP5PO SLC51B LLPH CEP19 SPMAP1 LEKR1 ESR2 TRIM13 CTDP1 AHRR ENKUR TMEM232 CDKL3 PPFIA2 CFLAR SPMIP3 ZFHX4 LYZL1 UBL4B RNF114 PDZD8 SERGEF TNFAIP6 STARD10 ICA1 CD47 DNALI1 RIBC1 LDHC TTC29 ZSCAN31 DRG1 TPPP2 KATNB1 TYSND1 IZUMO2 IL13 TMEM247 SLIRP MZT2B CFAP95 NDUFB4 VWA3B SLC22A14 KLHDC3 WASHC3 GOLGA6L2 CBY2 P4HTM CPEB3 ZNF683 EMC8 TGIF2LX SMKR1 COMMD1 TPD52L3 PSMG2 BPI ABHD1 TEKTL1 TEX13A RBBP6 RSPH10B DNAJC18 RER1 LYZL6 VWA5A CATSPERT ABLIM1 HMGB4 ETNK2 ODAD4 CAPSL SLC39A13 DRC2 GIT1 SLC27A5 PRSS54 EVA1C C2orf42 CDK7 GRK4 MS4A14 SLC35E4 MLF1 ZNF569 CFAP96 PTRHD1 CAPN3 SEC23B CCDC136 FEM1B HIPK4 OR10J1 STK40 GOLGA8R GABARAPL1 C12orf60 TSPAN6 DNAAF11 SPACDR NR3C1 CBARP STMP1 ARMC2 PPP3R2 SMCP TP53INP2 TMEM53 GRINA CAST ERLN SIRPG TEX47 ANKRD9 CYSTM1 NOL10 ITPKA NKAPL SORBS3 SLFNL1 TMF1 ZNF233 FAM13C ETFRF1 FGD4 TEKT1 TMED5 CHCHD3 CDC14A CISD1 FBXW5 DXO SPZ1 MED7 OAZ3 GTF2A2 SLC9A2 DNAJC5B RCL1 TEX46 RAB11FIP5 KPNA5 VASH2 PGK2 KIF15 FAM170A MPP7 CENPF UBE2N LMNB2 PFKP C3orf38 TXNL1 WARS2 KPNA2 BMERB1 CCDC192 TBPL1 PLAC8L1 MIEN1 NOS3 AKAP4 TENT5C DRAM1 DNAJB1 NUDT16 ENPP2 CCDC30 MRPS25 GLRX5 HDAC9 SNAP29 SPATC1L AKAP13 NPRL2 PPP1R27 FBXL14 LEMD1 NUTM1 ANKRD55 CCDC83 UPF3B PRH1 MRPL14 MDH1B TGIF1 ZCWPW2 FANCF ZNF263 ERICH6 PPP2R5A RNF141 FAM47E ATP23 PDE1A SCAMP2 C11orf65 CATSPERZ CFAP91 CAPZA3 SLC66A2 IZUMO4 AXDND1 RPS24 CLXN MCRIP2 ACTL7B IQCF2 RNF139 SLC25A52 NDUFA3 CCT6B WDR5 TBC1D21 PSMC1 TCP11 SNRPC RGCC TIPE1 FANCD2OS LCA5L BRAP FBXO24 GNG5 RAB2A ZC3H11D CCDC54 DDT PKHD1 AURKA CFAP184 ACAT2 HSPBAP1 DCC EYS SSUH2 AK8 NKX6-1 NAGK SULF1 NACA2 FAM220A KLHL12 TRAPPC12 SGCA MFAP3L TEX36 ACTRT3 PLK1 AMOTL1 AK1 CEP20 PABPC3 ORMDL3 GSKIP CHDH GTSF1L BTBD16 PSMC5 BCKDHB CFAP100 SOS1 USP4 GEMIN6 KPNA3 MPC2 ERGIC2 IL13RA2 ZNF675 RFX3 TEX35 MTHFD2L AKAP14 MEI4 CABYR TMEM270 C1orf105 PIERCE1 AHCY TIPARP TMIGD3 ADGRL3 DRC4 RAB27B AGAP4 C1orf21 SNX8 ALDH1A2 SAXO1 ATP6V1E2 GON7 PLSCR2 XYLT2 USP50 CEP112 PROCA1 RPL7A IDE FANK1 URI1 AFAP1 B3GALT4 SPATA6L CDC20 CCNH DNPEP EPSTI1 ZNF385D POMP SUDS3 ZBTB20 USP46 TMEM191C DERL1 TRAPPC3 GPR135 GSTCD C16orf86 SEC14L1 ALKBH7 ARHGEF2 NR3C2 SELENOW NTMT1 TSC22D1 TEKT3 SCRN1 DNAH6 TEKT2 LIN7A RGL4 H1-8 C20orf173 SLC37A1 SPATA6 BPIFA3 ZNRF4 POFUT3 HMGB3 SFT2D2 ZNF814 UBC NMNAT3 MRPS15 RNF32 UBA52 FDPS KDELR2 NUDCD3 LRRIQ1 CELF2 SLC38A9 ADAM7 MAPK13 HIBCH MRPS9 UBAP1 GAA SIRT1 CFAP119 VCF1 TPPP3 CDKN2A NPIPB15 GARIN1B DDX53 RTKN2 SMAD1 EIF1AX ANKMY2 ZNF91 LELP1 SNX9 CXCL16 RUVBL2 NBPF3 IQUB INPP1 FAM186A ELAVL4 C8orf89 KLF16 GNAS RBM7 WARS1 RSPH3 KIF9 DPP7 TNIK UFD1 PRM2 CENPW CIMAP3 PEBP4 MAEL PELO POLR3C TTLL10 IFT43 PPA2 AASDHPPT SPATA24 TEX26 CFAP299 C16orf82 RCN1 ANKMY1 ZC3H14 CHRDL2 CMTM1 SAMD4A ZNF688 CTXN2 GPX4 EAF2 STAT4 C12orf57 EFHC1 HOXD8 ZNF85 PLS1 MGAT4C PHOSPHO2 POLB CRISP2 MYO3A BTG4 LYLDT1 AKAP19 SMIM47 SLC39A3 DCAF12 ZFPM2 TMEM243 CCDC81 TIMD4 TOMM20 PHYHIPL SUN5 POLR1H PIP5K1B ROPN1L SAMD3 CAPZB TTC39A IQCF3 TBATA CEP152 CFAP206 EML2 CCDC171 GSTZ1 ZNF461 SPANXC LRCH4 GGNBP2 RIBC2 SERP1 COMMD3 MCOLN2 GLRX2 SLC67A1 GTSF1 CWC27 TRAPPC2L GSTO2 ATF5 DUS1L ASXL1 C1orf87 MAP7D3 CFAP141 SKAP2 TEX55 ADAT1 CIRSR PSMF1 SLC38A6 FAM177A1 FNDC11 SPANXB1 KCNU1 TTC39C UBL3 CETN1 SOX18 MYG1 LRRC3B CDK5RAP3 PANK2 RNF148 RPL7 RANGRF FTCD SNX3 TRMT5 CHCHD6 ARID3A CD19 PPP1CC CDH18 STYXL1 SPANXN3 SLC2A8 DCUN1D1 NELFE RABGAP1L POC1B TRAPPC11 ZC2HC1C METTL22 FAHD2B TWSG1 SLCO6A1 PACRG SPAG5 IQCN TFIP11 TXNDC2 GNAI2 SPATA7 EFHD2 LAIR1 PRRX2 OPN3 SOX5 GCA SCCPDH COMMD8 KIF27 CALCOCO2 CIMIP2C PPIL6 RIOK3 INA PRDM5 PIAS2 CDC25C ST6GALNAC2 PTTG1 RNF14 TIMP2 SLC25A2 MMEL1 NQO2 AFG1L MDH2 TRIM69 AURKAIP1 LANCL1 RARS2 CHN2 APOBEC4 ODAD2 NUPR2 SPMIP2 GPX1 MFSD12 LRRC8B FAM81B ATXN7L1 ZNF345 PTOV1 CIB4 C9orf153 TCP10L C1orf185 PALLD CFAP90 LIPJ CSTF1 TMEM120A EHD1 RPP38 AMZ2 MDGA2 SYAP1 PHPT1 MAN1A1 ST7L SYMPK COL25A1 IQCF1 FAM228B DUSP15 PFDN4 CXXC5 CHST13 TRIM17 ODF1 FCRL5 DNAJC4 C19orf67 GOLGA6L10 GTF2H5 THAP2 MEIG1 HGFAC SOBP OBSL1 RASA2 FAM24A REEP5 TMPRSS12 SPMAP2 PA2G4 JUN CDRT15 HCFC2 SPATA16 PAH OLA1 FAM53C CIMAP1A CCDC7 DDX3X CHCT1 CUL4B PHGDH UBE2H HINT1 FAM209B FAM217A ZCCHC13 ZNF560 CCDC74A OSGIN2 SPMIP5 GOLGA6A IPO5 TMEM260 TMCO5A RNF38 MCFD2 ELAPOR1 RPL10L CATSPER1 TEX29 ADO RPAP2 INO80C MFF INAFM2 VPS35L PDE1C DRICH1 GEMIN4 ROPN1B LDHA FHL5 USP8 CNBD1 C2orf78 PMFBP1 MTX1 C6orf118 PP2D1 FARS2 ARL14EP ABHD8 MMP20 DOC2A ART5 MTIF3 PAPOLA RHBDD2 NOL4L DNAJC15 DCST2 KDM4D SLC25A28 EPHA6 WDR53 FLACC1 TSSK2 ATP6V0D1 ADAM32 MEGF11 PRRX1 PSMC3 MOSPD3 DDX25 CCDC197 COX6B1 ADIPOR1 DRC7 STK11 DRC11L DNAJC30 SARAF MYH3 CCDC70 DST CFAP92 NOL12 TXNDC9 PRR30 ZNF846 MAP2K5 LAMA4 PPM1G DHFR2 RANBP17 H2AP ARHGAP9 SGMS2 SLC5A2 TRDN CCDC89 PCYT2 C20orf144 NAA30 TUBA1B ZNF487 LRRC1 SPAG17 SPMIP8 COMP CDRT15L2 ZNF677 ZNF222 LNP1 BAG5 AMDHD2 FSIP2 CTNNBIP1 MINDY2 PMS1 C15orf61 CCDC126 SETD3 LYZL2 HES6 ACTRT2 NDUFA8 GHITM RIIAD1 ZNF596 TPI1 PDK1 SCD5 NCBP2L CADM1 CFAP97D1 NDUFB6 CCDC185 SPESP1 OPTN AKIRIN1 SYNJ2BP CATSPER4 CEP85L PDP1 TSACC LYSMD2 DDHD1 RIMBP3C CFAP410 CCDC170 LPP MICOS13 SPATA45 LAMP3 TOMM5 CCDC38 ACADL FOXB1 ARRDC5 MPST SIRPD H2AJ BNIP3 ACSBG2 COPRS CCDC91 TMEM95 TMEM45A CCDC150 CFAP53 SPATA25 STYX PCDH17 WDFY4 ARFGEF3 TSGA13 CABS1 RTN4 DBI MAD1L1 CHCHD5 VGLL3 LRRC71 CCDC63 CCDC182 NUDT4 MTPAP STK32B FARP1 SPATA31F1 EMC3 SRA1 ZSCAN5A C8orf88 RMDN2 POLI COA8 CFAP107 ITPRIPL1 UNC80 TTC23L ANKRD13A KRT72 SPMIP11 KPNA6 TPP2 SPACA4 C12orf56 TMEM91 TP53RK RPL5 DESI1 ATOX1 POLK C8orf74 POC5 PPP2R2C FEZ1 AHI1 SAXO4 ZFAND4 DYNLT2 ENOX1 ACRV1 KRT86 MORN5 HOOK1 RNF41 DBF4 AGFG1 TMX4 LRRC73 TPM4 YBX1 NBPF19 JAZF1 DPM3 C6orf89 PTPMT1 RWDD2A CIB1 LRRC52 LUZP1 WDR88 CARTPT PAPOLB UBE2K FAM24B ZPBP MNS1 DYDC1 ALDOA ARL13A TJP3 SCIN HERPUD2 TXNDC8 CCER1 NEFM RNPC3 MIS12 CCDC157 SRGAP1 CCDC183 EFCAB9 C5orf52 SLAIN1 CCNB2 CNBD2 ATAD1 EFCAB6 LRWD1 SDHAF3 PDCL2 TEX38 TIGD4 MRPL39 RPGRIP1 ETV2 GPAT3 RNF20 UQCC2 TMEM160 ACTR6 INSL6 ZNF462 SLC35D1 FAM8A1 EMC10 SMIM2 GOLGA6L4 RAB13 MRPL43 CIMIP7 DIS3 MAPK10 OR4M1 TLCD3B IQGAP2 CPXCR1 NOL7 USP25 ARMC12 SPATA17 DNAJB12 CABCOCO1 PHF20 DNAJC24 POLR1B MRPL21 DNAI7 NPIPB6 C1orf141 RFTN1 CHMP3 LYZL4 WDR74 LRRC39 SWI5 SLC1A5 ZNF821 TMCO2 CPXM2 DNAJB13 ASNS PRADC1 ARPC5L PRKCZ CXorf66 ATG9A CATSPER3 ARMH1 PBX1 FZR1 GK2 SLC15A4 SPANXD PABIR3 FAIM2 PDZD2 ZMYND15 CLIC1 NADK2 MOSPD1 FER SLC16A7 PSMC4 TSPAN19 ADSS1 ACSL5 CPNE8 FAM229A C4orf51 CTNNBL1 OSBPL10 TRAF5 LMNB1 TBC1D28 CUL1 SMAP1 PSME4 CFAP263 SLC25A46 LYL1 LRRIQ3 RPL31 CNNM1 ELP5 ANTXRL MYL6 FLVCR2 DUSP10 TMC7 LIAT1 LKAAEAR1 CIMIP4 MKRN1 ZNF829 PHKG2 CCDC102B ATAT1 ARMC3 DUS2 LRRC34 ATP6V1C1 ZBTB38 CCDC154 SLC49A3 MCUR1 TRIM33 MTFR1L ATP5MK MAPRE3 LRP2BP GOT1 LRR1 JHY GKAP1 ESD TEAD2 NUDT21 AQP7 PDILT STPG1 SMIM21 SLC9B1 SCG5 CLGN FREY1 DCLK3 OSBP2 HOMEZ NEDD1 GOLGA8M SPACA7 RNF151 C10orf53 CFAP221 OLAH RPL35A FNDC4 GSPT2 CEP164 EFCAB11 SPMIP7 MEA1 TMEM225 CDC40 SUMF1 SREK1IP1 PRSS55 CCNT1 HEATR4 BRK1 PTP4A1 SLC6A16 TEKTIP1 METTL23 NEK11 C22orf23 MGMT FRK MOBP MRPS21 OLFML2B DLX6 ATP1B3 CEP55 FYRD1 SMIM19 EXOC6B NRXN1 RPS13 FRMD3 TSGA10IP UBXN10 EIF4E2 PSMB6 SNAP23 SPACA1 STPG4 CAVIN3 CAND2 IGHMBP2 GLUL MTG2 ZHX3 GLIPR1L1 TXNL4A GPCPD1 YBEY ANTKMT C12orf42 HK1 TRIM61 NOXRED1 C11orf71 FBXL13 IGBP1 TES NOL4 CILP2 PLCH1 TTC12 ZDHHC3 TMTC1 LRRC69 ACSL6 CPTP CA10 EGLN2 DYNC2LI1 DHRS4 PIH1D2 SLC71A1 LRRC46 TEX22 SCOC DRC1 NUB1 CFAP36 CAPRIN1 CIMIP2A MAP7 RAB11A MBD3L1 TP53I3 BRINP3 PPP2R5C SPA17 SGF29 TECR GGH FAM76B SLC22A23 GGPS1 SEL1L2 TSKS ZDHHC12 APOBEC2 POU2AF2 CARS1 FAM135B ANKRD45 STK32C ADAM21 PFN4 C20orf96 TSSK1B CAB39L IQCF5 BLZF1 CATSPERH SLC25A37 PLCZ1 NRG1 SPATA31G1 REEP6 MRPL42 GGTLC1 ZNF397 UBR7 SCN3A APPBP2 GJA8 PRCP FRMD6 JPT1 CDKN3 IL20RB ZDHHC19 LENG1 RUMY1 ATG3 CTAGE1 DDA1 GALNTL5 ANKRD53 CACUL1 MALL SEC24D BCL2L11 BTG1 TFB1M CMC1 CREB3L2 LARP6 FAM209A GID4 MRPL2 METTL6 IRGC CFAP210 TFPI MTO1 OSCP1 PDK3 ZNF124 CHD5 CIMAP1C PAIP2B C1orf56 CFAP58 CEP295NL HDAC11 NRIP3 KLF4 RNF175 TDP1 RSPH6A IGF2BP3 PPP1R7 RUNX2 MRPL41 NME5 KLHL7 SNUPN TSGA10 SPATA19 RSPH9 AGBL3 NTRK3 RGSL1 ADCK2 RASSF8 GK ZMYND12 FAR2 TSSK3 PCP2 EIF5A2 MORN2 PBXIP1 UGT3A1 SPACA3 HINT3 TSSK4 ZNF57 GNPNAT1 CEP57 DEMA1 HADH RAP1GDS1 PEX13 UBE2J2 DNAAF3 NEBL PJVK BANF2 HSPB9 CCDC39 ACOT13 DKKL1 ROPN1 SAR1B CAMKMT PGAP2 PSD3 MOK INPP4B SLC2A5 CEP41 IAPP XKR3 PHYH KISS1 UBQLN3 IQCE DYNLRB2 SLC44A5 TM4SF20 DNAL1 MAST4 BRDT ISOC2 SPACA9 ADAM29 ARL9 TOMM20L NME8 MAD2L2 TZMP1 MISFA C16orf95 ACAP1 CAMLG DEF6 TMEM89 THAP5 BTF3 RNF217 SRSF12 ARL4D OR2H1 NABP2 NSA2 LRIT1 LECT2 ADK EEF2 CUL2 MAPT MTAP PSMD4 CAGE1 KXD1 ORMDL2 DTX2 SLU7 ASTE1 KIAA1143 C4orf17 DDX20 ISG20L2 CARHSP1 AFG2A PSMA7 MYL6B DAPK3 GYG1 FAM221B ADAM30 TMEM202 SH3GL3 PPP2R5E CCT8L2 RAB11FIP4 FAM227B DYRK3 PABPC1 BBS5 EFHB SOFU1 ZCRB1 LOXHD1 IDI1 MTERF2 CNOT8 FERMT2 NCBP2 TSBP1 IZUMO1 RHOBTB1 EFHC2 NAA20 DCDC2 IFT22 SOD2 IL7 PPP1R1C TMEM191B CCDC27 CCDC146 LIN28A PAOX COX7B2 RAB3IP ZNF563 TEX15 TMEM108 KLHDC10 ZNF433 USP2 C10orf88 SSH2 SWT1 ADAD1 ELAVL2 ALKAL2 NRDC FBXO9 SSMEM1 CCIN FH PKD2L2 SHOC1 GOLGA8S TMEM220 CYP11B1 NAPEPLD ZBTB48 FHAD1 SLCO3A1 DCAF10 SMPD2 DACT1 NDUFA2 STX8 AP2M1 H3-5 HOATZ TCF4 ATG4D CFAP77 ULK4 CCDC60 CYB5R2 SLC25A51 AQP5 SPATA33 EFCAB10 NCOR2 MRPS30 C16orf90 ZNF75D ODF2 STT3B LYPD6B TAFA2 PYROXD1 DNAJB7 AGPS CCDC169 SDE2 KIF2B ELAPOR2 PRKAR1A AP1G1 TENM4 PSMA6 H2BC5 DGAT2 OSER1 ZPR1 PFN3 SLC35G3 ERFE KDM4C ZNHIT2 IZUMO3 SLC26A8 BRI3 ZFP36L1 SUV39H2 FSIP1 CCT7 LRTOMT FOXN3 RND2 SESN3 DMAC2L SNU13 FSCB CFAP61 HMGN1 HSF1 AIMP2 GRID2 TTC6 SVIP CLDN12 REEP3 ACSS3 GARIN5A GALR1 CARNMT1 ETF1 NDUFB2 UFSP2 RPF2 SPATA4 SAXO5 ANKRD61 SDHB FKBP7 USP16 SPMIP6 MAGI1 CCDC66 RAB8B PRKAR1B SPEF2 TULP2 CFAP45 AMN1 RPL13 DACH1 CNIH2 OPLAH TOLLIP POLR1D ATP6V1F SHBG HMGN3 LYRM7 TMEM144 PPP6R1 CCDC110 LIMCH1 YPEL1 TBC1D15 PSMG1 APH1B CBLL2 DEPDC7 JMJD4 RFTN2 GOLGA8N NPAS2 RBMS3 SPATA9 CYP2R1 PPP1R36 RAB32 IFT57 CYB5R4 MYCBPAP SMG9 CIBAR1 LNX1 IL4I1 LRRTM3 WDR41 CHST1 DCST1 GSG1 ANK2 ISCA1 CTNNA2 SIGLECL1 CCDC174 SMCO4 SPATS2L YBX3 PRPH UNC13C ARL4A CFAP276 FGD3 ABCA10 STARD6 COQ5 ATP1A4 RAE1 ATG9B SSX2IP PGR ERICH3 DR1 LRRC59 CNPY3 FAM186B THUMPD3 TBC1D26 MRPL46 ASRGL1 DYM TSPAN16 PPM1A ACR NUDCD1 CD59 CCDC68 CNN3 CCL20 ASGR1 CLU DNAAF6 ANKRD42 TMA16 TRPS1 C11orf97 RPL26L1 ZMYND10 ARHGAP28 SMIM23 NEK10 SPATA18 GNG2 REC8 GOLGA6L9 ECRG4 MBD5 CBLN1 ACTL7A LRRC56 GALNT3 USP7 GGN MS4A5 FILIP1L TROAP BRIP1 STPG3 ZNF385B COX5A C21orf91 POLR2I DSE BOD1L2 KPNA1 LRRC28 CCNA1 ING1 TRIM36 PLAAT5 AKAP3 DCAF7 CCDC42 CIMIP6 CHKA CYLC2 PLAAT1 LRRC18 THBS3 SETD9 GSK3B IRAG1 PPP2R3C CWC15 C20orf141 CHCHD1 DYNC2I1 CFAP65 ARMH2 CYLC1 CRISP1 DNAI4 SOX30 TRIML1 BBOF1 LATS2 ANKUB1 CAMK4 FBXO25 PDXK PRMT2IP SPATA46 NDRG3 LPAR6 SERP2 NGLY1 IFI27L1 GOLGA6L1 PIAS4 SKIL CIT CREM ZNF415 ABRA ACE UXS1 NDFIP2 ERG28 BAG2 BBX ZSWIM2 KATNAL1 C10orf62 CDKL2 CDIN1 GOT1L1 RNF113B DYRK1B BTBD8 KBTBD3 FIMP1 BEND7 ZBBX CIMAP1B DYNLT3 CLPB DDI1 GAS2L1 IFTAP PRKAA1 ZNF165 PRM1 PNRC1 PCDHB7 RPL36AL EMC9 LURAP1 MRPL51 MROH7 PIERCE2 JARID2 MIEF1 SIRT4 MRPL36 LAP3 CNTN4 USP44 PSORS1C1 HOXA7
Column: 41422_2018_99_MOESM11_ESM.xlsx-GENE-Unnamed_6
Caption: p-value < 0.01; |logFC| > 0.25 identified differentially-expressed genes (Fig. 3c; Supplementary information, Table **S3**)  Supplementary information, Table S3

Paper: PMC6274646 (part 2 of 5)
